Paper: PMC10724921
Source: Rummagene, which extracts columns of genes from supplementary tables. Genes are given as human symbols even where the study used another organism, and not in the table's order.

Column: 12885_2023_Article_11707.nxml--Gene_ID; 12885_2023_Article_11707.nxml--Gene_name
Caption: the LNCaP-ADR cells (LA group) compared to the LNCaP parental cells (L group) (Table **4**)  Differentially expressed genes identified in the arginine and proline metabolism pathwayMAOAALDH3A2ALDH2ARG1CKMT2CNDP1CKBCKMT1ACKMT1B
Genes (9): ALDH3A2, CNDP1, CKB, CKMT2, ALDH2, CKMT1A, CKMT1B, MAOA, ARG1
